Paper: PMC6678271
Gene lists read by software from the paper's tables and supplementary files (Rummagene). Names were converted to human gene symbols, whatever the organism studied; row order is not kept.

Column: genes-10-00520-s001.xlsx-Suppl_Table_2-Unnamed_1
Caption: Click here for additional data file
Genes (465): TMEM258 RPS4X TMEM131L DGKZ GLUD1 FCF1 SLC40A1 SORBS1 RBM39 C11orf58 CADM1 PPP1R15A PELP1 NONO NT5C2 MGP ITGAX C5 CRAT CARM1 CPT2 MLXIPL F10 PTPRT P4HB UBL3 FBXO39 KHK SLC1A5 CCND3 FBXL13 ZFP36L1 CILP NVL RGMB FNBP4 ACIN1 SMARCA4 FAM3C RAN RRBP1 WNK1 AMFR TNS2 GNB2 MIDEAS THTPA ARHGDIA GRN LHFPL6 ZFHX3 NOS3 SNRPD2 POMT2 B4GALT2 AHCYL1 VRK2 PRKAR1A F9 LBP CHCHD3 MIEN1 TSPAN31 GRIA2 ZNF277 RPL10 DDRGK1 RACK1 RAB1B BRCA2 MTUS1 ACSL5 MAP7 KAT2A CDK5 RPL9 SRRM2 GSN PRDX6 PPP1CC PCBP2 GPX7 PSMD8 BRD3 TXLNB SIPA1 LRRC8A PC ATP1A1 CAND1 ZDHHC4 NPC2 EEF1G CYC1 CD53 MMP2 MEIOB NDUFA10 SIGMAR1 FCN2 KYAT3 STOML2 DPEP1 PSAP KMT2E SRSF4 RPL7 MYH7 IMPDH2 OLFML2A VWF RPL30 QSOX1 SOX6 RGS19 UBL4A ALDH9A1 PSMD4 TCIM ACO2 AIMP2 CDH2 TMEM160 PARP1 PRKAA2 ABLIM1 RNPS1 TMEM186 PXDN DNAJA1 PSME2 PNMA2 TBCA TIMP2 ETFDH GAA N4BP1 OOEP IL17RA SMARCE1 NUP85 DTYMK HSPG2 ACTB HNRNPDL CCDC38 BAP1 LTBP4 NEFM TOM1L2 GRIN3B MXRA8 RIOK3 CHD8 ZC3H15 NUAK1 TICAM1 ZP3 ATP6V0A4 DDX10 SLIT3 MTSS1 RPL5 IRS1 ATP5F1A APOBEC3B INVS WWP2 GGA1 MAP3K15 KRT80 NMNAT1 BAG1 RSL1D1 ZBED5 JPH1 SLC25A3 FRMD4B PDIA5 CLIP1 ZFYVE16 SRSF11 PBDC1 DSTN CYP1A2 NOP53 TTLL12 CENPE RPL10A FN1 DOK5 SAP18 KDM6A CCDC80 ACOX2 SRL ACTN4 RPS5 CLDN7 ATN1 RPSA RMC1 PHB2 DCXR RPL3 RHBDD2 BTF3L4 EIF3H ACOX1 CYP27A1 ATF4 CFP RBM33 ZNF207 TUBA8 EPB41L2 FLII DRG1 SLC44A1 RPL6 HCN2 INPPL1 AMOTL1 CSTB THAP3 RIC3 CLK1 FANCI KARS1 APLP2 SLC26A1 SBF1 GOT2 ATP5F1D NDUFB11 TKT F12 NUMA1 ISG15 KRTCAP2 SYNGR2 ULK2 GC DENND5A PPP4R3B CALD1 ARPC2 FAM120B USP6NL DCTN2 LIPE HIBADH CA12 FXYD1 LSM14A KRT85 AP5S1 SERPINH1 ADAM15 CEBPD CCDC122 ALMS1 G6PC1 GYS1 PON1 CHPT1 DPT ISLR AGBL5 GMDS EP300 RPS9 GGCX LRP1 ZNF853 LDHD ELN SAFB2 GPI RPL13 ETV5 CCL16 APOC4 NAT10 TALDO1 APOB COL15A1 CD9 LGMN EMC2 NUP205 ATP1A3 APBB2 HNRNPUL1 ATP5MC2 PPIB AXIN1 HLA-DRA PCYOX1 VAT1 NFATC1 FASTKD1 PLG H2AJ CUX1 PKD1 NMRK2 DUSP11 ANGPTL4 CIAPIN1 MAP1A MAP7D1 MARCO JUNB PTPN12 EIF3K EEF1B2 FAM32A COQ8A TMED9 MRPS28 COL1A1 PSMB8 DYNC1I2 ANKRD39 SPTBN1 GRIK2 AIMP1 KIF1C LAYN HDAC2 TM2D2 ZCCHC24 PAFAH1B1 SAFB ELOVL6 EMC9 ADGRL2 CLU COL5A3 RALBP1 BCLAF1 RAB5C JMJD4 C2 NIPSNAP2 HNRNPM RNF213 RETSAT CYP4B1 GNB1 METTL3 GYG2 NNMT HADH CENPQ TUBB CITED2 ARHGAP29 UBA1 CPT1B ZDHHC7 SLC29A3 MKKS PLAC8 CYBA ACSL1 ADAMTS5 LAP3 TSR1 FOLR1 SAMD14 PRDX2 GATAD1 ARMCX3 DYNLRB1 ADIPOR2 NPHP4 CRIM1 DOCK6 CST3 KNG1 LANCL2 AGRN KLF2 TNFRSF21 PRADC1 ALB TUBA4A PSME1 FAM111B MVP COL18A1 VSIR COX4I1 TUBB4A VASH1 MYLK2 CNPPD1 BCAP31 GMFG GNPDA1 F2 DROSHA KRR1 ZNF140 ATP23 DAO AURKAIP1 SERPING1 MIF4GD CPSF1 DAG1 ADGRG1 SNX9 KLKB1 PSMB4 NID2 ELANE UAP1 PLVAP ZHX2 TNFRSF1B WBP1L CFD APOE SLC39A1 SON SIPA1L1 AEBP1 YBX3 TM9SF2 DNAJC2 SERPINA5 OLFM1 IGFBP2 BPGM FASN AKAP12 SASH3 DCHS1 ILK VARS1 SPEN SMARCC1 RNH1 AGL PLIN1 SPARC LRP10 ANO10 HNRNPU NDUFB10 SCARA3 PRKAG2 RERE ANAPC7 C1orf21 NUBP2 AGPAT1 AKR7A2 SCP2 HSDL2 ANKRD50 CAMSAP2

Column: genes-10-00520-s001.xlsx-Suppl_Table_3-Unnamed_2
Caption: Click here for additional data file
Genes (7): FLNA GRIK2 GRIA2 PUM2 SON BLCAP TSHZ2
